Gene lists read by software from the paper's tables and supplementary files (Rummagene). Names were converted to human gene symbols, whatever the organism studied; row order is not kept.

Genes (8): AIF1L, HOXD3, PROM2, SLC17A3, LAT, NFE2L3, HHLA2, BHMT
Column: jcav10p6726.nxml--Gene
Caption: Table **1**  Univariate Cox regression analysisAIF1LPROM2LUCAT1LATHOXD3HHLA2NFE2L3BHMTSLC17A3

Genes (93): CASS4, FMO2, HSPB7, ARHGAP30, RDH5, LGALS12, BST2, SLC10A5, HTR2B, C11orf21, TRAF3IP3, TRAF1, LAT, XAF1, MAL, ANGPTL1, ZNF471, ZNF454, USP44, IFI16, NNMT, ZNF577, NHERF1, HOXD3, SLAMF8, SLC39A5, IRX3, NR0B2, PROM2, IL2RG, HOXB2, ANXA9, SHMT2, CNKSR1, HOXA7, TACSTD2, ADAM28, OSM, SLC16A3, ZNF208, SLAMF7, HOXA9, TNFAIP6, RGPD2, SIRPA, ZNF418, SLC17A3, BHMT, MOB3A, RBBP8NL, PRR15L, CLDN19, GGT6, CCDC8, SLC19A2, H2AC25, BCAM, ESRP2, RAB25, NFE2L3, MTHFR, ACSM5, CNDP2, CLDN16, CLDN8, ZNF300, AIF1L, ZNF492, HOXD10, HHLA2, NOSTRIN, STING1, TMEM37, LCP2, DCAF12L1, TINAG, GRAP2, ZNF582, VEGFA, HOXB6, HOXA2, SMYD4, TAGLN2, TM4SF18, PLAAT4, CKMT2, RXFP4, ZNF888, AQP1, KRTCAP3, TNFSF10, TMPRSS3, ZNF382
Column: jcav10p6726s2.xlsx-DNA_methylation-driven_genes-Table_S1_The_lists_of_genes_were_used_to_the_subsequent_research
Caption: Supplementary table S2  Click here for additional data file

Genes (7): HHLA2, PROM2, BHMT, LAT, SLC17A3, NFE2L3, AIF1L
Column: jcav10p6726s2.xlsx-common_genes-HOXD3
Caption: Supplementary table S2  Click here for additional data file

Paper: PMC6856894
